Source: Rummagene, which extracts columns of genes from supplementary tables. Genes are given as human symbols even where the study used another organism, and not in the table's order.

Genes (1149): ABCA1, ABCB1, ABCB9, ABCC4, ABCC5, ABCG1, ABHD17C, ABHD3, ABR, ABTB2, ABTB3, ACSL4, ACSM3, ACTB, ACTG1, ACTN1, ACY3, ADAM28, ADARB1, ADCY9, ADGRB3, ADGRE2, ADGRE5, ADGRG5, ADGRG6, AFF2, AFF3, AHCYL2, AHNAK, AHR, AHRR, AIG1, AKAP13, AKAP19, AKAP6, AKR1C3, ALCAM, ALDH1A1, ALDH2, AMMECR1, ANGPT1, ANGPT2, ANKH, ANKRD6, ANLN, ANP32E, ANTXR2, ANXA1, ANXA2, AOAH, AP1S3, APBA2, APBB2, APOLD1, APP, AR, AREG, ARHGAP10, ARHGAP11A, ARHGAP11B, ARHGAP21, ARHGAP25, ARHGAP26, ARHGAP31, ARHGAP32, ARID5B, ARL15, ARL4C, ARL6IP1, ARSI, ASAP1, ASF1B, ASPM, ASTL, ATAD2, ATAD5, ATF3, ATF7IP2, ATP10A, ATP10D, ATP11A, ATP2B1, ATP2C1, ATP5IF1, ATP5MC1, ATP5MC3, ATP7B, ATP8B4, AURKA, AURKB, AUTS2, AVP, AZU1, BAALC, BACH2, BAHCC1, BANK1, BARD1, BBS9, BCAR3, BCL2, BEX1, BHLHE40, BID, BIRC5, BLM, BLVRB, BMP2K, BOLA3, BRCA1, BRCA2, BRIP1, BTG2, BUB1, BUB1B, C12orf75, C1QBP, C1QTNF4, CA2, CABLES1, CACNA1D, CACNB2, CACNB4, CACYBP, CALCRL, CALM2, CALN1, CALR, CAMK1D, CAMK2D, CAMKMT, CARD11, CARMIL1, CASK, CAST, CAT, CCDC112, CCDC150, CCDC200, CCDC50, CCDC7, CCL3, CCL3L1, CCNA2, CCNB1, CCNB2, CCND3, CCNE2, CCSER1, CCT5, CCT6A, CD44, CD48, CD52, CD63, CD69, CD74, CD83, CD9, CDC20, CDC25C, CDC42BPA, CDC42BPB, CDC45, CDC6, CDCA2, CDCA3, CDCA4, CDCA5, CDCA8, CDH2, CDH4, CDK1, CDK4, CDKN1A, CDKN2D, CDKN3, CDR2, CDT1, CEBPA, CEBPB, CEBPD, CELF2, CENPE, CENPF, CENPH, CENPK, CENPM, CENPN, CENPP, CENPU, CENPW, CENPX, CEP112, CEP126, CEP128, CEP152, CFD, CHAF1A, CHEK1, CHRM3, CHST11, CHSY3, CIB2, CIITA, CIP2A, CIT, CITED2, CITED4, CKAP2L, CKB, CKS1B, CKS2, CLDN10, CLEC11A, CLEC12A, CLSPN, CLSTN2, CLU, CMTM8, CNKSR3, COBLL1, COL23A1, COL24A1, CORO1A, COTL1, CPA3, CPED1, CPM, CPPED1, CPQ, CPVL, CRACD, CRADD, CREB5, CRHBP, CRIM1, CRIP1, CRPPA, CRYBG1, CSF2RA, CSF3R, CSGALNACT1, CSKMT, CST3, CST7, CSTA, CTDSPL, CTNNA3, CTNNAL1, CTNNBL1, CTSG, CTSZ, CUBN, CXCL2, CXCL3, CXCL8, CXCR4, CYB5D2, CYBA, CYP7B1, CYRIA, CYTH3, CYTH4, CYTL1, DAAM1, DACH1, DAD1, DAPP1, DCLK2, DDI2, DDIT4, DENND1A, DEPTOR, DGKD, DGKH, DHFR, DHRS3, DIAPH2, DIAPH3, DISC1, DIXDC1, DLC1, DLG2, DLGAP5, DNA2, DNAH14, DNAJC6, DNAJC9, DNM3, DNMT1, DNPH1, DOCK1, DOCK10, DOCK3, DOCK4, DOCK5, DPH6, DPP10, DPYSL3, DSCC1, DST, DTL, DTWD2, DTYMK, DUSP1, DUSP2, DUSP5, DUSP6, DUT, DYNC2H1, DYNLL1, E2F1, E2F8, EBF4, ECE1, ECT2, EEF1B2, EEPD1, EGR1, EGR3, EIF3A, EIF5A, ELANE, ELL2, ELMO1, ELOVL6, ELOVL7, ELP4, EMILIN2, EML6, EMP1, EMP3, ENOX1, ENPP2, EPB41L2, EPB41L3, EPS8, EPSTI1, EREG, ERG, ESCO2, ESR1, ETV3, ETV6, EVI5, EXO1, EXOC6B, EXT1, F13A1, FAAH2, FABP5, FAM107B, FAM13A, FANCA, FANCC, FANCD2, FANCI, FBN2, FBXL13, FBXL20, FBXO5, FBXW7, FCER1G, FCGRT, FCHSD2, FEN1, FER, FERMT3, FGD4, FGFR1, FHIT, FHL1, FIGN, FKBP4, FLT3, FMN1, FNDC3B, FOS, FOSB, FOSL1, FOSL2, FOXM1, FOXO1, FREM1, FRMD3, FRY, FTH1, FXN, FYB1, GADD45A, GADD45B, GALC, GALNT14, GALNT3, GAPDH, GAS2, GAS7, GATA2, GCNT2, GINS2, GLRX, GLRX5, GLUL, GMNN, GMPR, GNAI1, GNG2, GNG7, GPAT3, GPC6, GPHN, GPR137C, GPR156, GPRIN3, GRAMD1B, GRB10, GRK3, GRK5, GSN, GSTP1, GTSE1, GYPC, H1-0, H1-10, H1-2, H1-3, H1-4, H1-5, H2AC11, H2AC12, H2AC13, H2AC14, H2AC16, H2AC17, H2AC20, H2AC6, H2AX, H2AZ1, H2BC11, H2BC9, H3-3B, H3C10, H3C2, H3C3, H3C4, H3C7, H3C8, H4C3, H4C8, H4C9, HBB, HBEGF, HCK, HCST, HDAC9, HDX, HEBP1, HELLS, HERPUD1, HFM1, HGF, HIP1, HIVEP3, HJURP, HLA-DPA1, HLA-DPB1, HLA-DQA1, HLA-DQB1, HLA-DRA, HLA-DRB1, HLTF, HMGA1, HMGB1, HMGB2, HMGN2, HMGN5, HMMR, HNRNPA2B1, HNRNPAB, HNRNPLL, HOPX, HPGD, HPGDS, HRH2, HSP90AA1, HSP90AB1, HSP90B1, HSPA1A, HSPA5, HSPA8, HSPD1, HSPE1, HSPH1, ICAM1, ID1, ID2, IER2, IER3, IFI27, IFI30, IFI6, IFIT1, IFIT2, IFIT3, IFITM3, IGF2R, IGFBP2, IGFBP7, IGLL1, IGSF6, IKZF2, IL12RB2, IL1B, IL1RAP, IL7, IMMP2L, INCENP, INPP4B, IQCJ-SCHIP1, IQGAP3, IRF1, IRF8, ISG15, ISOC2, ITGA2, ITGA2B, ITGA9, ITGAL, ITGB2, ITGB7, ITGB8, ITM2C, ITPR2, JAM3, JAML, JAZF1, JUN, JUNB, KCNE5, KCNK6, KCNQ5, KCNT2, KHDRBS2, KHDRBS3, KIAA0825, KIAA1328, KIAA1958, KIF11, KIF14, KIF15, KIF18B, KIF20B, KIF23, KIF26B, KIF2C, KIF4A, KIFC1, KIT, KLF2, KLF4, KLF6, KLHL13, KNL1, KSR1, KYNU, L3MBTL4, LARGE1, LCP1, LDHA, LDLRAD3, LDLRAD4, LEKR1, LEPR, LGALS1, LHFPL6, LIG1, LIMCH1, LITAF, LMNA, LMNB1, LMO4, LPCAT3, LRIG1, LRMDA, LRRC4C, LRRC75A, LRRC8C, LSP1, LST1, LTBP1, LY86, LYAR, LYN, LYZ, MACC1, MAD2L1, MAFF, MAGI2, MAGI3, MAK, MALRD1, MALT1, MAMDC2, MAML2, MAN1A1, MANF, MAP2K1, MAP2K2, MAP3K8, MARCHF1, MARCHF3, MARCKS, MARCKSL1, MAST4, MASTL, MBOAT2, MCL1, MCM3, MCM4, MCM5, MCM6, MCM7, MCOLN2, MCTP1, MCTP2, MDFIC, MDK, MDM2, MECOM, MED12L, MEF2A, MEF2C, MEI4, MEIS1, MELK, MGST1, MICAL2, MICOS10, MID1, MIF, MINPP1, MKI67, MLF1, MLLT3, MMRN1, MMS22L, MND1, MNDA, MOB1B, MOB3B, MOK, MPC2, MPO, MPP7, MPST, MROH8, MRPL12, MRPS34, MS4A4E, MT-CO2, MT-CO3, MT-ND5, MT2A, MTHFD1L, MTSS1, MXD3, MYADM, MYBL2, MYC, MYH10, MYLK, MYO1D, MYO1E, MYO1F, MYOF, MZB1, NAA38, NAALADL2, NAMPT, NASP, NAV1, NBEA, NCALD, NCAPG, NCAPG2, NCAPH, NDC1, NDC80, NDUFS5, NEDD4L, NEDD9, NEGR1, NEK10, NEK11, NEK2, NETO2, NFIA, NFIL3, NFKB1, NFKBIA, NFKBIZ, NHSL1, NIBAN1, NKAIN2, NKG7, NLGN1, NME1, NME4, NOP10, NOS1AP, NPDC1, NPW, NR4A1, NR4A2, NR4A3, NRG4, NRGN, NRP1, NUCKS1, NUCLEOLIN, NUF2, NUSAP1, OASL, OAT, ODC1, OPHN1, ORC1, ORC6, OSBPL3, OTULINL, P2RY14, P2RY8, PA2G4, PAG1, PALD1, PALLD, PALM2AKAP2, PAM, PARD3, PARD3B, PARP8, PBX1, PCBP3, PCDH9, PCED1B, PCLAF, PCNA, PCSK5, PDE1A, PDE3B, PDE4A, PDE4B, PDE4D, PDE5A, PDE7A, PDE7B, PDGFD, PDIA6, PDLIM1, PDLIM5, PDZD2, PDZD8, PEAK1, PECAM1, PFN1, PHEX, PHGDH, PHLDB2, PHTF1, PIEZO2, PIK3AP1, PIK3CD, PIK3R1, PIK3R5, PIP4K2A, PIP5K1B, PITPNC1, PJVK, PKIA, PKIB, PKM, PLAC8, PLAGL1, PLAUR, PLCB1, PLCB4, PLD1, PLD4, PLEK, PLIN2, PLK1, PLXDC2, PMAIP1, POLA1, POLE, POLE2, POLQ, POLR2L, POU2F2, PPIA, PPIF, PPM1H, PPM1L, PPP1R12B, PPP1R16B, PPP1R9A, PPP2R2B, PPP2R3A, PRAG1, PRAM1, PRC1, PRDM16, PRDX1, PRDX2, PRELID1, PREX2, PRIM2, PRKAR2B, PRKCA, PRKCB, PRKCE, PRKDC, PRKG1, PRKG2, PRKN, PROM1, PRR11, PRR16, PRSS57, PRTFDC1, PRTN3, PSD3, PSTPIP2, PTGS2, PTH2R, PTK2, PTMA, PTMS, PTPN14, PTPRD, PTPRE, PTPRJ, PTPRM, PTTG1, PUDP, PXDN, QTMAN, RAB11FIP1, RAB27B, RAB31, RAB32, RACGAP1, RAD51, RAD51AP1, RAD51B, RAN, RANBP1, RANBP17, RAP1GAP2, RAPGEF1, RAPGEF5, RASA3, RASAL2, RASGRP3, RASSF8, RBL1, RBM47, RBPMS, RCAN3, RCSD1, RETREG1, REXO2, RFX2, RFX3, RFX8, RGCC, RGL1, RGS1, RGS18, RGS2, RHBDL3, RHEX, RHOB, RIF1, RNASE2, RNASE3, RNF130, RNF150, RNF220, RNLS, RORA, RPL22L1, RPS6KA5, RRAD, RRM1, RRM2, RTN2, RTTN, RUNX2, RUNX3, RXFP1, S100A10, S100A11, S100A4, S100A6, S100A8, S100A9, S100Z, SACK1D, SAE1, SAMD12, SAMD4A, SAMHD1, SAMSN1, SAT1, SBF2, SCD5, SCGB2B2, SCML4, SDF2L1, SEC24D, SEL1L3, SELL, SEMA4D, SERPINB1, SERPINB10, SERPINB8, SERPINB9, SERPINE1, SERPINE2, SFMBT1, SFMBT2, SGIP1, SGPP1, SH3BGRL3, SH3BP5, SH3RF3, SHCBP1, SHROOM4, SIPA1L1, SKA3, SKI, SLC12A6, SLC15A4, SLC1A3, SLC22A15, SLC2A1, SLC2A13, SLC2A14, SLC2A3, SLC2A5, SLC38A1, SLC39A11, SLC39A8, SLC43A2, SLC44A1, SLC4A4, SLC66A2, SLC7A5, SLC8A1, SLC8A3, SLC9A9, SLCO3A1, SLCO5A1, SMC1A, SMC2, SMC4, SMIM14, SMIM24, SMYD3, SNCA, SNRPG, SNTB1, SOCS3, SOD1, SORBS1, SORL1, SOS1, SOX4, SOX6, SPC24, SPC25, SPECC1, SPI1, SPINK2, SPIRE1, SPNS3, SPOCK3, SPRED1, SPRED2, SPSB1, SRGAP3, SRGN, SRM, SSX2IP, ST3GAL6, ST6GALNAC3, ST8SIA6, STARD13, STARD9, STAT1, STAT4, STIL, STK32B, STK33, STMN1, STON2, STOX2, STXBP5, SULF2, SUMF1, SUPT16H, SUPT3H, SVIL, SYNGR1, SYTL3, TACC3, TAF4B, TAFA2, TAMALIN, TANC1, TANC2, TASL, TBC1D32, TBC1D8, TCF4, TCF7L2, TENT5A, TESC, TEX14, TFDP1, TFPI, TFR2, TFRC, TGFB1, TGFBR2, THRB, TIAM1, TIGAR, TIMP1, TIMP3, TIPARP, TK1, TLE4, TMEFF2, TMEM117, TMEM131L, TMEM141, TMEM14B, TMEM14C, TMEM163, TMEM164, TMPO, TMSB10, TMSB4X, TMTC2, TNFAIP3, TNFAIP8, TNFSF13B, TNIK, TOMM40, TOP2A, TOX, TPI1, TPK1, TPM1, TPM4, TPSAB1, TPST1, TPX2, TRERF1, TRHDE, TRIM2, TRIM24, TROAP, TSC22D3, TSPAN14, TSPAN5, TSPOAP1, TST, TTC27, TTC28, TTC7A, TTK, TTLL7, TTN, TUBA1A, TUBA1B, TUBA1C, TUBB, TUBB4B, TUBB6, TXK, TXNIP, TYMS, TYROBP, UBAC1, UBASH3B, UBE2C, UBE2E2, UBE2S, UBE2T, UGCG, UHRF1, UNG, UPP1, UROD, UST, VASP, VCL, VEGFA, VIM, VWDE, WDFY3, WDHD1, WDR49, WDR62, WDR76, WNT9A, WRN, WT1, WWC2, WWOX, XKR6, XRCC2, YBX1, ZBTB16, ZBTB20, ZC3H12B, ZC4H2, ZCCHC7, ZEB1, ZEB2, ZFP36, ZFP36L1, ZFP36L2, ZGRF1, ZHX3, ZMYND8, ZNF331, ZNF367, ZNF385D, ZNF438, ZNF503, ZNF704, ZNF804A, ZSWIM5, ZWINT
Column: 41588_2026_2751_MOESM4_ESM.xlsx-Table_S23_-_DEA_IMP_IFNa_Active-Supplementary_Table_23_Differential_Gene_Expression_Analysis_-_IFNa-treated_MUT_vs_IFNa-treated_WT

Genes (1115): ABCA1, ABCB1, ABCC4, ABCC5, ABCG1, ABHD17C, ABHD3, ABR, ABTB2, ABTB3, ACSL4, ACSM3, ACTB, ACTG1, ACTN1, ACY3, ADAM19, ADAM28, ADAMTS6, ADARB1, ADCY9, ADGRE2, ADGRE5, ADGRG5, AFF3, AHCYL2, AHNAK, AHR, AIG1, AK5, AKAP13, AKAP19, AKAP6, AKR1C3, ALCAM, ALDH1A1, ALDH2, ALOX5AP, AMMECR1, ANGPT1, ANGPT2, ANK3, ANKH, ANKRD6, ANLN, ANP32E, ANTXR2, ANXA1, ANXA2, AOAH, AP1S3, APBB2, APOLD1, APP, AREG, ARHGAP10, ARHGAP11A, ARHGAP11B, ARHGAP21, ARHGAP25, ARHGAP26, ARHGAP31, ARHGAP32, ARHGAP42, ARHGEF12, ARID5B, ARL15, ARL4C, ARL6IP1, ARSI, ASAP1, ASF1B, ASPM, ATAD2, ATAD5, ATF3, ATF7IP2, ATP10A, ATP10D, ATP11A, ATP2B1, ATP2C1, ATP5IF1, ATP5MC1, ATP5MC3, ATP8B4, AURKB, AUTS2, AXL, AZU1, BAALC, BACH2, BAHCC1, BANK1, BARD1, BASP1, BBS9, BCAR3, BCL2, BEX1, BHLHE40, BICC1, BID, BIRC5, BLM, BLNK, BLVRB, BMP2K, BOLA3, BRCA1, BRCA2, BRIP1, BTG2, BUB1, BUB1B, C12orf75, C1QBP, C1QTNF4, CABLES1, CACNA1D, CACNA2D3, CACNB2, CACNB4, CACYBP, CALCRL, CALM2, CALN1, CALR, CAMK1D, CAMK2D, CAMKMT, CARD11, CARMIL1, CASK, CAST, CAT, CCDC112, CCDC150, CCDC200, CCDC50, CCDC7, CCNA2, CCNB1, CCNB2, CCND3, CCNE2, CCSER1, CCT5, CCT6A, CD36, CD44, CD48, CD52, CD63, CD69, CD74, CD79A, CD79B, CD83, CD86, CD9, CD96, CDC20, CDC25C, CDC42BPA, CDC42BPB, CDC45, CDC6, CDCA2, CDCA4, CDCA5, CDCA8, CDH2, CDK1, CDK4, CDKN2D, CDKN3, CDR2, CDT1, CEBPA, CEBPB, CEBPD, CELF2, CENPA, CENPE, CENPF, CENPH, CENPK, CENPM, CENPN, CENPP, CENPU, CENPW, CENPX, CEP112, CEP128, CEP152, CEP55, CFD, CHAF1A, CHEK1, CHRM3, CHST11, CIB2, CIITA, CIP2A, CIT, CITED2, CITED4, CKAP2L, CKS1B, CKS2, CLDN10, CLEC11A, CLEC12A, CLECL1, CLNK, CLSPN, CLSTN2, CMTM8, COBLL1, COL23A1, COL24A1, CORO1A, COTL1, CPED1, CPPED1, CPQ, CPVL, CRACD, CRADD, CREB5, CRIM1, CRIP1, CRYBG1, CSF2RA, CSF2RB, CSF3R, CSGALNACT1, CSKMT, CST3, CST7, CSTA, CTDSPL, CTNNAL1, CTNNBL1, CTSG, CTSH, CTSZ, CUBN, CUX2, CXCR4, CYB5D2, CYBA, CYBB, CYP7B1, CYRIA, CYTH3, CYTH4, CYTL1, DAAM1, DACH1, DAD1, DAPP1, DCLK2, DDI2, DDIT4, DENND1A, DEPDC1, DEPTOR, DGKD, DGKH, DHFR, DHRS3, DIAPH2, DIAPH3, DISC1, DIXDC1, DLC1, DLG2, DLGAP5, DNA2, DNAH14, DNAJA4, DNAJC6, DNAJC9, DNM3, DNMT1, DNPH1, DNTT, DOCK1, DOCK10, DOCK3, DOCK4, DOCK5, DPH6, DPP10, DPYSL3, DSCC1, DST, DTL, DTNA, DTWD2, DTX4, DTYMK, DUSP1, DUSP2, DUSP5, DUSP6, DUT, DYNC2H1, DYNLL1, E2F1, E2F2, E2F7, E2F8, ECE1, ECT2, EEF1B2, EEPD1, EGR1, EIF3A, EIF5A, ELANE, ELL2, ELMO1, ELOVL6, ELOVL7, ELP4, EMILIN2, EMP1, EMP3, ENOX1, ENPP2, EPB41L2, EPB41L3, EPHB1, EPSTI1, EREG, ERG, ESCO2, ESR1, ETV3, ETV6, EVI5, EXO1, EXOC6B, EXT1, F13A1, FABP5, FAM107B, FAM111B, FAM13A, FAM20C, FANCA, FANCC, FANCD2, FANCI, FBXL13, FBXL20, FBXO5, FBXW7, FCER1A, FCER1G, FCGRT, FCHSD2, FECH, FEN1, FER, FERMT3, FGD4, FGF13, FGFR1, FGL2, FHIP1A, FHIT, FHL1, FKBP4, FLT3, FMN1, FNDC3B, FOS, FOSB, FOSL1, FOSL2, FOXM1, FOXO1, FRY, FTH1, FXN, FYB1, GADD45A, GADD45B, GALC, GALNT14, GALNT3, GAPDH, GAS7, GCNT2, GINS2, GLRX, GLRX5, GLUL, GMNN, GMPR, GNAI1, GNG2, GNG7, GPAT3, GPC6, GPHN, GPR137C, GPR155, GPR183, GPRIN3, GRAMD1B, GRB10, GRK3, GRK5, GSN, GSTP1, GTSE1, GXYLT2, GYPC, H1-0, H1-10, H1-2, H1-3, H1-4, H1-5, H2AC11, H2AC12, H2AC14, H2AC16, H2AC17, H2AC20, H2AC6, H2AX, H2AZ1, H3-3B, H3C10, H3C2, H3C4, H4C3, H4C8, HAVCR2, HBB, HCK, HCST, HDAC9, HDX, HEBP1, HELLS, HERPUD1, HGF, HIP1, HIVEP3, HLA-DPA1, HLA-DPB1, HLA-DQA1, HLA-DQB1, HLA-DRA, HLA-DRB1, HLTF, HMBS, HMGA1, HMGB1, HMGB2, HMGN2, HMGN5, HMMR, HNRNPA2B1, HNRNPAB, HNRNPLL, HOPX, HRH2, HSP90AA1, HSP90AB1, HSP90B1, HSPA5, HSPA8, HSPD1, HSPE1, HSPH1, ICAM1, ID2, IER2, IER3, IFI27, IFI30, IFI6, IFIT1, IFIT3, IFITM3, IGF2R, IGFBP2, IGFBP7, IGLL1, IGSF6, IKZF2, IL10RA, IL12RB2, IL1RAP, IMMP2L, INCENP, INPP4B, IQCJ-SCHIP1, IQGAP3, IRF1, IRF4, IRF8, ISG15, ISOC2, ITGA2, ITGA9, ITGAL, ITGAX, ITGB2, ITGB7, ITM2C, ITPR2, ITSN1, JAM3, JAML, JAZF1, JCHAIN, JUN, JUNB, KCNE5, KCNK10, KCNK6, KCNQ5, KHDRBS2, KHDRBS3, KIAA0825, KIAA1328, KIAA1958, KIF11, KIF14, KIF15, KIF18B, KIF20B, KIF23, KIF26B, KIF2C, KIF4A, KIFC1, KIT, KLF2, KLF4, KLF6, KLHL13, KNL1, KSR1, KYNU, L3MBTL4, LCP1, LDHA, LDLRAD3, LDLRAD4, LEPR, LGALS1, LGMN, LHFPL6, LIG1, LILRB4, LIMCH1, LITAF, LMNA, LMNB1, LMO4, LPCAT3, LRMDA, LRRC75A, LRRC8C, LSP1, LST1, LTB, LXN, LY86, LYAR, LYN, LYZ, MACC1, MAD2L1, MAFF, MAGI3, MAK, MALRD1, MALT1, MAMDC2, MAML2, MAN1A1, MANF, MAP2K1, MAP2K2, MAP3K8, MARCHF1, MARCHF3, MARCKS, MARCKSL1, MAST4, MASTL, MBOAT2, MCL1, MCM10, MCM3, MCM4, MCM5, MCM6, MCM7, MCOLN2, MCTP1, MCTP2, MDFIC, MDK, MDM2, MECOM, MED12L, MEF2A, MEF2C, MEIS1, MELK, MGST1, MICAL2, MICOS10, MIF, MIMS2, MINPP1, MITF, MKI67, MLLT3, MMRN1, MMS22L, MND1, MNDA, MOB1B, MOB3B, MOK, MPC2, MPEG1, MPO, MPP7, MPST, MRPL12, MRPS34, MS4A3, MT-CO2, MT-CO3, MT-ND5, MT1X, MT2A, MTHFD1L, MTSS1, MXD3, MYADM, MYBL2, MYC, MYLK, MYO1D, MYO1E, MYO1F, MYOF, MZB1, NAA38, NAALADL2, NAMPT, NASP, NAV1, NBEA, NCALD, NCAPG, NCAPG2, NCAPH, NDC1, NDC80, NDUFS5, NEDD4L, NEDD9, NEGR1, NEK10, NEK11, NEK2, NETO2, NFIA, NFIL3, NFKB1, NFKBIA, NFKBIZ, NHSL1, NIBAN1, NIBAN3, NKAIN2, NKG7, NME1, NME4, NMNAT3, NOP10, NPDC1, NPW, NR4A2, NR4A3, NRG4, NRGN, NUCKS1, NUCLEOLIN, NUF2, NUSAP1, OASL, OAT, ODC1, OPHN1, ORC1, ORC6, OSBPL3, OTULINL, P2RY14, P2RY8, PA2G4, PAG1, PALD1, PALLD, PALM2AKAP2, PAM, PARP8, PBX1, PCBP3, PCED1B, PCLAF, PCNA, PCSK5, PDE3B, PDE4A, PDE4B, PDE4D, PDE5A, PDE7A, PDGFD, PDIA6, PDLIM1, PDLIM5, PDZD8, PEAK1, PECAM1, PFN1, PHEX, PHGDH, PHLDB2, PHTF1, PIEZO2, PIK3AP1, PIK3CD, PIK3R1, PIK3R5, PIP4K2A, PIP5K1B, PITPNC1, PKIA, PKM, PLAC8, PLAGL1, PLAUR, PLCB1, PLCB4, PLD1, PLD4, PLEK, PLIN2, PLXDC2, PMAIP1, POLA1, POLE, POLE2, POLQ, POLR2L, POU2F2, PPIA, PPIF, PPM1H, PPM1L, PPP1R12B, PPP1R16B, PPP1R9A, PPP2R3A, PRAG1, PRAM1, PRC1, PRDX1, PRDX2, PRELID1, PREX2, PRIM2, PRKAR2B, PRKCA, PRKCB, PRKCE, PRKDC, PRKG1, PRKN, PROC, PROM1, PRR11, PRR16, PRSS57, PRTFDC1, PRTN3, PSD3, PSTPIP2, PTK2, PTMA, PTMS, PTPRD, PTPRE, PTPRJ, PTPRM, PTPRS, PTTG1, PUDP, QTMAN, RAB11FIP1, RAB27B, RAB31, RAB32, RACGAP1, RAD51, RAD51AP1, RAD51B, RAN, RANBP1, RANBP17, RAP1GAP2, RAPGEF1, RASA3, RASAL2, RASGRP3, RASSF8, RBL1, RBM47, RBPMS, RCAN3, RCSD1, RETN, RETREG1, REXO2, RFX2, RFX3, RFX8, RGCC, RGL1, RGS1, RGS18, RGS2, RHEX, RIF1, RIN2, RNASE2, RNASE3, RNF130, RNF150, RNF220, RNLS, RPL22L1, RPS6KA2, RPS6KA5, RRM1, RRM2, RTTN, RUBCNL, RUNX2, RUNX3, RXFP1, S100A10, S100A11, S100A4, S100A6, S100Z, SAE1, SAMD12, SAMD4A, SAMHD1, SAMSN1, SAT1, SBF2, SCD5, SCML4, SCPEP1, SCT, SDF2L1, SDK2, SEC24D, SEL1L3, SELL, SEMA3C, SEMA4D, SERPINB1, SERPINB10, SERPINB8, SERPINB9, SERPINE2, SETBP1, SFMBT1, SFMBT2, SGPP1, SH3BGRL3, SH3BP5, SH3RF3, SHCBP1, SIGLEC6, SIPA1L1, SKA3, SKI, SLA, SLC12A6, SLC15A4, SLC1A3, SLC22A15, SLC2A1, SLC2A13, SLC2A3, SLC2A5, SLC35F3, SLC38A1, SLC39A11, SLC39A8, SLC40A1, SLC41A2, SLC43A2, SLC44A1, SLC66A2, SLC7A5, SLC8A1, SLC9A9, SLCO3A1, SLCO5A1, SMC1A, SMC2, SMC4, SMIM14, SMIM24, SMYD3, SNCA, SNRPG, SNTB1, SOCS3, SOD1, SORL1, SOS1, SOX4, SPC24, SPC25, SPECC1, SPI1, SPIB, SPINK2, SPIRE1, SPNS3, SPOCK3, SPRED1, SPRED2, SPSB1, SRGAP3, SRGN, SRM, SSX2IP, ST14, ST3GAL6, ST8SIA6, STARD13, STARD9, STAT1, STAT4, STIL, STK32B, STK33, STMN1, STON2, STS, STXBP5, SUCLG2, SUCNR1, SULF2, SUMF1, SUPT16H, SUPT3H, SVIL, SYCP2L, SYNGR1, SYTL3, TACC3, TAF4B, TAFA2, TAMALIN, TANC1, TANC2, TASL, TBC1D32, TBC1D8, TCF4, TCF7L2, TENT5A, TESC, TEX14, TFDP1, TFPI, TFRC, TGFB1, TGFBR2, TIAM1, TIGAR, TIMP1, TIPARP, TK1, TLE4, TMEM117, TMEM131L, TMEM141, TMEM14B, TMEM14C, TMEM163, TMEM164, TMPO, TMSB10, TMSB4X, TMTC2, TNFAIP3, TNFAIP8, TNFRSF21, TNFSF13B, TNIK, TNNI2, TOMM40, TOP2A, TOX, TPI1, TPK1, TPM1, TPM4, TPST1, TPX2, TRERF1, TRH, TRIM24, TROAP, TSC22D3, TSPAN14, TSPAN5, TSPOAP1, TST, TTC27, TTC28, TTC7A, TTK, TTLL7, TTN, TUBA1A, TUBA1B, TUBA1C, TUBB, TUBB4B, TUBB6, TXK, TXNIP, TYMS, TYROBP, UBAC1, UBASH3B, UBE2C, UBE2E2, UBE2S, UBE2T, UGCG, UGGT2, UHRF1, UNG, UPP1, UROD, UST, VASP, VCL, VDR, VIM, VPREB1, VWDE, WDFY3, WDHD1, WDR49, WDR62, WDR76, WRN, WWOX, XKR6, XRCC2, YBX1, ZBTB20, ZC3H12B, ZC4H2, ZCCHC7, ZEB1, ZEB2, ZFP36, ZFP36L1, ZFP36L2, ZFYVE28, ZGRF1, ZHX3, ZMYND8, ZNF331, ZNF367, ZNF385D, ZNF438, ZNF503, ZNF704, ZNF804A, ZSWIM5, ZWINT
Column: 41588_2026_2751_MOESM4_ESM.xlsx-Table_S23_-_DEA_MDP_IFNa_Active-Supplementary_Table_23_Differential_Gene_Expression_Analysis_-_IFNa-treated_MUT_vs_IFNa-treated_WT

Genes (914): ABCA1, ABCB1, ABCC4, ABCC5, ABCG1, ABHD3, ABR, ABTB3, ACSL4, ACSM1, ACSM3, ACTB, ACTG1, ACTN1, ADAM28, ADARB1, ADGRE2, ADGRE5, ADGRG5, ADGRG6, AFF2, AFF3, AHCYL2, AHNAK, AHR, AIG1, AKAP13, AKAP19, AKR1C3, ALCAM, ALDH1A1, ALDH2, ALOX5AP, AMMECR1, ANGPT1, ANGPT2, ANK1, ANKRD6, ANP32E, ANTXR2, ANXA1, ANXA2, AOAH, APBA2, APOLD1, APP, AREG, ARHGAP10, ARHGAP11A, ARHGAP11B, ARHGAP21, ARHGAP25, ARHGAP26, ARHGAP31, ARHGAP32, ARHGAP6, ARHGEF12, ARID5B, ARL15, ARL6IP1, ASAP1, ATAD2, ATAD5, ATF3, ATF7IP2, ATP10A, ATP10D, ATP11A, ATP2B1, ATP2C1, ATP5IF1, ATP5MC1, ATP5MC3, ATP7B, ATP8B4, AUTS2, AVP, BAALC, BACE2, BACH2, BAHCC1, BANK1, BARD1, BASP1, BBS9, BCAR3, BCL2, BEX1, BHLHE40, BID, BLM, BLVRB, BMP2K, BOLA3, BRCA1, BRCA2, BRIP1, BTG2, C12orf75, C1QBP, C1QTNF4, CABLES1, CACNA1D, CACNB2, CACYBP, CALCRL, CALM2, CALN1, CALR, CAMK1D, CAMKMT, CARD11, CARMIL1, CASK, CAST, CAT, CAVIN2, CCDC112, CCDC200, CCDC50, CCDC7, CCND3, CCSER1, CCT5, CCT6A, CD44, CD52, CD63, CD69, CD74, CD79B, CD83, CD9, CDC42BPA, CDC42BPB, CDCA4, CDH9, CDK4, CDKN1C, CDKN2D, CDR2, CDT1, CEBPB, CELF2, CENPE, CENPF, CENPH, CENPK, CENPN, CENPP, CENPU, CENPW, CENPX, CEP126, CEP128, CEP152, CHAF1A, CHEK1, CHRM3, CHST11, CIITA, CIP2A, CITED2, CKB, CKS1B, CKS2, CLEC11A, CLEC12A, CLEC7A, CLU, CMTM5, CMTM8, CNKSR3, CNRIP1, COBLL1, COL14A1, COL24A1, CORO1A, COTL1, CPA3, CPB1, CPED1, CPPED1, CPQ, CPVL, CRACD, CRADD, CRHBP, CRIM1, CRIP1, CRPPA, CSF1, CSF2RB, CSF3R, CSKMT, CST3, CST7, CTDSPL, CTNNAL1, CTNNBL1, CTSZ, CUBN, CXCL2, CYB5D2, CYBA, CYP7B1, CYTH3, CYTL1, DAAM1, DAB1, DACH1, DAD1, DAPP1, DDIT4, DENND1A, DEPTOR, DGKD, DHRS3, DIAPH2, DISC1, DLC1, DLG2, DNAH14, DNAJC6, DNAJC9, DNM3, DNMT1, DNPH1, DOCK1, DOCK10, DOCK3, DOCK4, DOCK5, DOK6, DPH6, DPP10, DSCC1, DST, DTL, DTWD2, DTYMK, DUSP1, DUT, DYNC2H1, DYNLL1, EEF1B2, EEPD1, EGR1, EIF3A, EIF5A, ELL2, ELMO1, ELOVL6, ELOVL7, ELP4, EMCN, EMILIN2, EMP3, ENPP2, EPB41L2, EPSTI1, EREG, ERG, ESR1, ETV3, ETV6, EVI5, EXOC6B, EXT1, FABP5, FAM107B, FAM13A, FANCA, FANCC, FANCI, FBXL13, FBXL20, FBXW7, FCER1A, FCER1G, FCGRT, FCHSD2, FECH, FER, FERMT3, FGFR1, FHIT, FHL1, FIGN, FKBP4, FLT3, FNDC3B, FOS, FOSB, FOSL1, FOSL2, FOXO1, FREM1, FRY, FTH1, FXN, FYB1, GADD45A, GADD45B, GALC, GAPDH, GAS2, GATA1, GATA2, GCNT2, GFI1B, GLOD5, GLRX, GLRX5, GLUL, GMNN, GMPR, GNAI1, GNG11, GNG7, GP1BB, GPC5, GPC6, GPHN, GRAMD1B, GRB10, GRK3, GSN, GSTP1, GYPC, H1-0, H1-10, H1-2, H1-3, H1-4, H1-5, H2AC11, H2AC12, H2AC16, H2AC17, H2AC20, H2AC6, H2AX, H2AZ1, H3-3B, H3C10, H3C4, H4C3, HBB, HBD, HCST, HDAC9, HDC, HDX, HEBP1, HELLS, HEMGN, HERPUD1, HFM1, HGF, HIP1, HIVEP3, HLA-DPA1, HLA-DPB1, HLA-DQA1, HLA-DQB1, HLA-DRA, HLA-DRB1, HLTF, HMBS, HMGA1, HMGB1, HMGB2, HMGN2, HMGN5, HNRNPA2B1, HNRNPAB, HNRNPLL, HOPX, HPGD, HPGDS, HSP90AA1, HSP90AB1, HSP90B1, HSPA5, HSPA8, HSPD1, HSPE1, HSPH1, ID2, IER2, IFI27, IFI6, IFIT1, IFIT3, IFITM3, IGFBP7, IGLL1, IKZF2, IL12RB2, IL1B, IL1RAP, IL7, IMMP2L, INPP4B, IPCEF1, IQCJ-SCHIP1, IRF1, ISG15, ISOC2, ITGA2B, ITGA9, ITGAL, ITGB2, ITGB8, ITM2C, ITPR2, JAM3, JUN, JUNB, KCNH2, KCNQ5, KCNT2, KHDRBS2, KIAA0825, KIAA1328, KIAA1958, KIF14, KIF20B, KIT, KLF1, KLF2, KLF6, KLHL13, KNL1, KSR1, KYNU, L3MBTL4, LAMA2, LAT, LCA5, LCP1, LDHA, LDLRAD4, LEPR, LGALS1, LIG1, LIMCH1, LITAF, LMNA, LMNB1, LMO4, LPCAT3, LRIG1, LRMDA, LRRC75A, LRRC8C, LSP1, LST1, LTBP1, LXN, LYAR, LYN, LYZ, MACC1, MAD2L1, MAFF, MAGI2, MAK, MALRD1, MALT1, MAMDC2, MAML2, MAN1A1, MANF, MAP2K1, MAP2K2, MAP3K8, MARCHF3, MARCKS, MARCKSL1, MAST4, MASTL, MBOAT2, MCL1, MCM3, MCM4, MCM5, MCM6, MCM7, MCTP1, MCTP2, MDFIC, MDGA2, MDK, MDM2, MECOM, MED12L, MEF2A, MEF2C, MEIS1, MGST1, MICAL2, MICOS10, MIF, MIMS2, MINPP1, MIPOL1, MITF, MLLT3, MMRN1, MMS22L, MOB1B, MOB3B, MOK, MPC2, MPP7, MPST, MRPL12, MRPS34, MT-CO2, MT-CO3, MT-ND5, MT1X, MT2A, MTHFD1L, MTSS1, MYADM, MYC, MYCN, MYH10, MYO1D, MYO1F, MZB1, NAA38, NAALADL2, NAMPT, NASP, NAV1, NBEA, NCAPG2, NDC1, NDUFS5, NECAB1, NEDD4L, NEGR1, NFIA, NFIL3, NFKB1, NFKBIA, NFKBIZ, NHSL1, NIBAN1, NKAIN2, NLGN1, NME1, NME4, NMNAT3, NOP10, NPDC1, NPW, NR4A1, NR4A2, NR4A3, NRGN, NUCKS1, NUCLEOLIN, NUSAP1, OASL, OAT, ODC1, OPHN1, OSBPL3, P2RY14, P2RY8, PA2G4, PAG1, PALM2AKAP2, PAM, PARD3, PARD3B, PARP8, PBX1, PCBP3, PCDH9, PCLAF, PCNA, PDE3A, PDE4D, PDE5A, PDE7A, PDGFD, PDIA6, PDLIM1, PDLIM5, PDZD2, PDZD8, PEAK1, PECAM1, PFN1, PHGDH, PHTF1, PIEZO2, PIK3AP1, PIK3CD, PIK3R1, PIK3R5, PIP4K2A, PIP5K1B, PITPNC1, PKIA, PKM, PLAC8, PLAGL1, PLCB1, PLCB4, PLD1, PLEK, PLIN2, PLXDC2, PMAIP1, POLA1, POLE, POLE2, POLR2L, POU2F2, PPIA, PPIF, PPM1H, PPM1L, PPP1R12B, PPP1R16B, PPP1R9A, PPP2R3A, PRAM1, PRC1, PRDX1, PRDX2, PRELID1, PREX2, PRIM2, PRKAR2B, PRKCB, PRKCE, PRKDC, PRKG1, PRKG2, PRKN, PROM1, PRR16, PRSS57, PRTFDC1, PSTPIP2, PTH2R, PTK2, PTMA, PTMS, PTPRD, PTPRE, PTPRM, PTTG1, PUDP, QTMAN, RAB11FIP1, RAB27B, RAB32, RAD51B, RAN, RANBP1, RANBP17, RAP1GAP2, RAPGEF1, RASA3, RASAL2, RASGRP3, RBL1, RBPMS, RCAN3, RCSD1, REXO2, RFX2, RFX3, RGS1, RGS18, RGS2, RHEX, RHOB, RIF1, RIN2, RIPOR3, RNF130, RNF150, RNF220, RNLS, ROBO1, RORA, RPL22L1, RPS6KA2, RPS6KA5, RRM1, RTN2, RTTN, RUNX2, RUNX3, RXFP1, RYR3, S100A10, S100A11, S100A4, S100A6, SAE1, SAMD12, SAMD4A, SAMHD1, SAMSN1, SAT1, SBF2, SCML4, SDF2L1, SEC24D, SEL1L3, SELL, SEMA3C, SEMA4D, SERPINB1, SERPINB9, SERPINE2, SFMBT2, SGCZ, SGIP1, SGPP1, SH3BGRL3, SIPA1L1, SKAP1, SKI, SLA, SLC12A6, SLC14A1, SLC15A4, SLC22A15, SLC24A3, SLC2A1, SLC2A13, SLC2A3, SLC38A1, SLC39A11, SLC39A8, SLC40A1, SLC43A2, SLC44A1, SLC66A2, SLC7A11, SLC7A5, SLC8A3, SLC9A9, SLCO3A1, SLCO5A1, SMC1A, SMC2, SMC4, SMIM1, SMIM14, SMIM24, SMYD3, SNCA, SNED1, SNRPG, SNTB1, SOD1, SORBS1, SORL1, SOS1, SOX4, SPECC1, SPI1, SPINK2, SPIRE1, SPOCK3, SPRED1, SPRED2, SPTA1, SRGAP3, SRGN, SRM, SSX2IP, ST8SIA6, STARD9, STAT1, STAT4, STK32B, STK33, STMN1, STON2, STXBP5, STXBP6, SUCLG2, SUMF1, SUPT16H, SUPT3H, SVIL, SYNE2, SYNGR1, SYTL3, TACC3, TAF4B, TAFA2, TAMALIN, TANC1, TANC2, TBC1D32, TCF4, TCF7L2, TENT5A, TEX14, TFDP1, TFPI, TFR2, TFRC, TGFB1, TGFBR2, THRB, TIMP1, TIMP3, TIPARP, TLE4, TMEM117, TMEM131L, TMEM141, TMEM14B, TMEM14C, TMEM163, TMEM164, TMOD1, TMPO, TMSB10, TMSB4X, TNFAIP3, TNFAIP8, TNFRSF21, TNFSF13B, TNIK, TOMM40, TOX, TPI1, TPK1, TPM1, TPM4, TPSAB1, TPSB2, TPST1, TPX2, TRERF1, TRHDE, TRIM2, TRIM24, TSC22D3, TSPAN14, TSPAN5, TSPOAP1, TST, TTC27, TTC28, TTC7A, TTLL7, TTN, TUBA1A, TUBA1B, TUBA1C, TUBB, TUBB4B, TUBB6, TXK, TXNIP, TYMS, TYROBP, UBAC1, UBASH3B, UBE2S, UGGT2, UROD, UST, VASP, VCL, VIM, VWDE, WDFY3, WDHD1, WDR49, WDR76, WRN, WT1, WWC2, WWOX, XKR6, YBX1, ZBTB16, ZBTB20, ZC3H12B, ZC4H2, ZCCHC7, ZEB1, ZEB2, ZFP36, ZFP36L1, ZFP36L2, ZHX3, ZMYND8, ZNF331, ZNF385D, ZNF438, ZNF704, ZNF804A, ZNF804B, ZSWIM5
Column: 41588_2026_2751_MOESM4_ESM.xlsx-Table_S23_-_DEA_MEP_IFNa_Active-Supplementary_Table_23_Differential_Gene_Expression_Analysis_-_IFNa-treated_MUT_vs_IFNa-treated_WT

Paper: PMC13754601 (part 13 of 19)
